Paper: PMC9850195
Gene lists read by software from the paper's tables and supplementary files (Rummagene). Names were converted to human gene symbols, whatever the organism studied; row order is not kept.

Column: mmc2.xlsx-Table_S1-Table_S_1_DEGs_between_NAS_5_and_2_individuals
Caption: Multimedia component 2
Genes (939): SDC2, TRAM1, THSD4, NEXN, ACTN2, ADAMTSL3, ACP6, UGT2B11, ZNF761, DNAJB4, PLSCR4, TAB1, DPM2, CCL23, ALOX15, AMOTL1, TMCO6, PHGDH, PDLIM3, IQSEC1, AGFG2, COL15A1, ABCC10, TRIM54, ARPC2, PLIN1, LACC1, KCNK3, PCDHB15, MSN, MRC1, LYRM1, CRYZ, MLYCD, ACAD9, EHD3, FMC1, SAT2, KCNE1, THRB, FCN1, MDFIC, MAOB, GLI2, APOF, FAM111A, OAT, PWP2, MMP2, IGSF3, IQGAP3, ACSM3, C1S, ERC1, RYBP, CNPY3, PRAMEF33, CENPV, SF3B3, ABHD15, RGS10, CPEB3, DEFB1, PMF1, SETMAR, HMGN4, MZT1, ATXN1L, ARMC5, MRPL2, ZBED3, ZNF629, PTPN2, CORO1C, NIPSNAP3A, SETD2, FMO5, PCDH12, DNAJC12, RNF152, RHBDF1, MCCC2, MAP2K1, CETP, MITD1, ADRA2B, CYP1A1, COL1A2, SMIM1, CYP4A22, CAP2, EIF4B, HSPA2, PTPRF, DOCK3, ACADSB, TRA2A, FCAMR, BACE1, CTNNBL1, CD109, ACOX2, DBN1, RPS27L, ABAT, ERP29, DIPK2A, AHNAK2, ITGAV, CLEC4M, SLC66A3, CYP4A11, CXXC5, GJA5, CENPI, SLC46A1, NKAPL, DHRS9, REPS2, SIRT3, ESR1, ZNF83, BICDL1, ACAD10, CSTB, LMOD1, DPH3, NT5E, ATP6V1F, PCSK5, TOP2A, CD14, SERPINC1, MT1G, MYBPC1, S100A6, MAD2L1, TPM2, SLAMF8, ZBTB39, LRRC1, RSRP1, DCAF11, SNRNP25, TBX1, LGALS3, WBP1L, P4HA2, CIDEC, SLC13A2, TPM1, XRCC5, MFAP4, GEM, DPT, ST6GAL1, NPM2, MTHFD1, DPPA4, ECSIT, CTSK, INSYN1, BIRC3, PPP5C, MST1R, CMBL, MPZL3, NRG1, ITGA6, GEMIN4, SOD3, AMH, PCYOX1, TRPC3, KLHL29, ISG20, PLCH2, LCAT, TRIM44, TM4SF19, CRYAB, SERF2, RAB40C, TNRC6C, DIAPH3, CTDSP2, CXCL10, CCDC198, CDH11, SLC71A2, STX3, PCDHB5, SNCA, HS3ST2, MDFI, LGMN, TTC36, ROR2, HYAL3, KIF3A, C8A, UNG, RBP5, SMOC2, TREM2, SPATA21, KLHDC3, PHLPP1, CKS2, RBM39, AGMAT, XPC, HDLBP, HERC4, MEI4, RHOQ, THY1, ALOX15B, RHBG, DYNLT1, ARFGAP2, SMC6, PDIA5, TBL1X, FBXL2, MYL12A, RNASE1, DHRS4, FOXN4, TMEM151A, HDAC3, ARL4D, ORC1, PAPLN, SELENOK, CDKN3, NIPAL2, MICAL2, CLN6, ABCC4, HECW2, CDC42EP5, SYPL1, SLC43A3, FAIM, LRP8, PCK1, VCAM1, GRHPR, GPR85, GSTZ1, PRKCA, FOLR2, MMP19, CLIC5, TMEM63A, HJV, TUBG2, RFX5, CALM1, PEBP1, THBS1, MT1F, DDX5, IER5L, HDAC6, CLDN11, PAQR4, ANXA5, ANAPC7, SGIP1, CFAP221, TCP10L, KBTBD11, DIRAS3, COMP, FN3KRP, GOLGA8O, SPON1, FABP5, LRATD2, DUSP10, NDUFB10, CLUH, ENTREP1, MRM3, DPYD, ALB, EPHB4, PKDCC, MTMR11, PHF8, IL32, SNORC, SCD, ADH6, MKX, PLG, ZFP30, SIK3, SLC7A8, NOD2, FOXN3, RASEF, VCAN, SMAP2, AZGP1, ACADS, RASL10B, PPP1R27, SYT11, TIAM1, STAB2, SHMT2, EDAR, SEC14L4, NTHL1, BLVRB, CNN3, ZNF468, ITIH1, SEC14L2, DIAPH1, ADAMTS10, RGMA, FOXRED2, ADGRE1, LAMA3, PRDX6, NIPSNAP1, HMGCL, OLR1, C2orf72, KLK10, AGK, CLK1, ADARB2, NDST3, MAP1B, THBS2, FAM168B, SOWAHC, COXFA4L3, SLC27A5, NAAA, GTPBP2, FZD7, COL3A1, PANK1, FAT1, AMIGO1, ELOVL5, RMND1, DOCK5, ACER3, FABP4, ROBO1, ANTXR1, AQP3, SMIM14, PODN, ACHE, KDR, WNT4, MT2A, MXI1, MAFK, SRPX2, CAPG, COL4A3, KRT18, SERPINA5, ATAT1, WDR31, PRPF8, CFP, GNRH1, TPPP2, SFRP4, FXN, P3H2, CYP4F11, ANXA7, AR, ITGBL1, IL13RA1, TRAM2, ZNF275, CD5L, ST13, ARHGAP35, PIGC, PITPNM3, UQCRC1, MYL12B, COLEC12, TBC1D5, UGT1A6, BIRC2, HMGCS2, CTNNA3, SLC6A2, FMOD, TIMD4, F3, SORD, GLS, IRS1, CCNT2, ZDHHC16, COX15, CCL20, CNBP, ALDH6A1, WIPF3, HDAC4, PCOLCE2, KCTD7, SLC9A7, ANKRD29, ALDH5A1, CCM2, SSC4D, EGLN2, ATMIN, TAGLN2, ZNF740, CLEC1B, IL1RAPL2, LOXL4, TRAF5, PIK3IP1, FCN2, THYN1, AEBP1, CPN1, CD163, HS3ST3B1, IGFALS, ORMDL2, MCFD2, KCNJ2, WNT10A, KRTCAP3, SHROOM2, SGCD, SHF, LCNL1, BCL2L11, PCDH1, MMP9, C1orf115, BCKDHB, SERPING1, RND2, NECAB1, ANPEP, SIT1, RAB2B, ALPK3, GDF15, IMPA2, IL15RA, RHBDF2, OR2I1, FADS2, WDPCP, EFEMP1, DHRS4L2, FAM9B, CD52, RALGPS2, ZNF382, ST6GALNAC4, MTARC2, ECI2, EIF2B5, PANK2, RGS5, RNF207, COL1A1, PCTP, ALAD, TRIM58, KCNAB1, EDIL3, PDZK1IP1, CEP135, STX16, RFFL, BCAT1, LIF, TIMP1, TRPC1, ABCG1, MELK, MFAP2, SPSB4, OS9, KIF25, CDH24, SERPIND1, PMEL, SHBG, OGN, DHRS7, BMP10, SEMA3C, DOCK11, ARHGAP22, ALDH2, PELO, TANGO6, ACAA1, EMP1, SERPINB8, IFI27L1, SLC1A3, GLIS2, CENATAC, SPP2, NRP2, NNAT, ATP1A2, FLNC, CYP27A1, DMGDH, SMARCA2, CCS, C8B, PCK2, SSPN, NELL2, UGCG, SEPHS1, SLC7A6, KIF4A, ASPN, IVD, CYP2E1, MIEF1, AADAT, L3MBTL3, F5, TCEA3, ST3GAL1, CCDC146, MAMLD1, APOA5, ZFYVE19, KRT8, FERRY3, GNMT, JUP, JUN, SLC20A1, SPP1, GFRA2, SMG7, PGBD5, HSBP1L1, GAMT, ITIH2, GALNT12, MOCS1, PLA2G4C, TIPE1, AKR1B10, DES, PRRG4, CDNF, TP53INP1, FBN1, CNKSR1, TICRR, CYP1A2, FAM241B, CAV2, CYB5D2, SPEG, CD82, IDNK, TUBA1A, GLT8D1, COL10A1, CYP2C8, SPTAN1, EBPL, CASQ1, SPOCD1, GNE, FCGRT, CASP1, HAAO, TNFRSF12A, SPTBN2, SEMA3D, STAT5B, TIMELESS, KCND3, MSL2, SHTN1, POLR2K, CHEK2, ZNF395, FN1, PTGFR, AP3S2, PPP1R3G, SLC16A9, GLYAT, FAP, SARDH, TP53I3, VAMP1, TTC9, SPSB1, FITM1, SERTAD2, RBSN, OSR1, FOLH1, MAT1A, PIGV, APOL3, ATP8B1, NEK6, CCN4, SNTB1, EPHB1, TMEM178B, NAV3, CENPW, UPF3B, CUX2, CLDN9, HIRIP3, PEX19, SNAP47, ADGRB2, OFD1, ERLIN2, ETFB, PRSS27, SLC16A10, LOXL1, NT5DC3, AOX1, COL27A1, CBFB, FGF21, TNMD, DHTKD1, JADE3, WDR70, MMP7, SHD, AHCY, HDAC1, ANXA2, MYH11, SHISA3, CDS2, F2, ECT2, AJUBA, PRDM16, PPP2R5A, SLC51B, MEDAG, MT1E, CCDC88A, MEX3B, FAS, CHAC2, PAIP2B, COL16A1, ZC3H12A, XYLB, DUSP11, LTBP2, COL8A1, BOC, INTS6L, TGFBR3, SLC47A2, MPST, TMEM54, CBX5, HPRT1, AGO1, LMCD1, RXRA, GORAB, ITGA3, DPYSL2, MAML3, YPEL2, TDRD15, FAM89A, CXCR4, PGM1, TMBIM6, STXBP1, LAMC3, ITGB6, ACAA2, FAM151A, OSBPL6, IFT80, PCYOX1L, NADSYN1, SLC43A1, B3GNT5, DONSON, TAGLN, PON3, TTYH3, ALDH7A1, CCL19, C1orf50, RP2, FAM168A, ANKRD1, DTNA, FAM111B, ADI1, COL25A1, ZC3H7B, POLQ, NFASC, TSPAN9, RNF19A, LYVE1, ACYP1, PDK4, PACSIN3, SLC22A10, MBTPS1, TTPA, ST7, EIF4EBP2, CD24, NDST1, TES, COL5A1, NBPF15, NTF3, METTL16, SEPTIN6, FHIP1A, PTPN22, PATZ1, HSPB6, KRTAP5-1, NALCN, LBHD1, FBLN1, SLC27A3, RAB7B, MOXD1, NBPF9, CHST9, HIPK2, SERPINF2, GPNMB, HOMER2, DBNDD1, MTARC1, TPGS2, TOR3A, RASD1, ID4, SMC4, ANKRD18A, AKR1D1, EPHA3, EEF1A2, GXYLT2, ASXL3, TMEM132E, TF, GCDH, UCHL1, NDRG2, INSIG1, MGP, ABCG2, DLC1, ACOT9, CCDC80, BMAL1, NFATC3, TMEM74B, PLK3, HAO2, PRAMEF10, GSPT2, MEOX1, BMAL2, EEF1E1, MT1X, RRAD, EPAS1, FGFR1OP2, RELN, TCHH, FSTL3, ME1, SPON2, NOL3, B3GALNT1, ECE1, ZHX3, FRMD4A, LONRF2, GRTP1, NUDCD3, TMEM171, EGR2, PLP2, ATP1B3, PAWR, ASPA, RDH16, PPA1, CD302, GCHFR, RBMS1, STMN2, NABP1, MYORG, ASPDH, FAM120A, PHLDA3, CGN, IGFBP7, PLAC9, SLC29A4, TBX3, PHF5A, SLC9D1, KLHL2, MT1M, KLHL34, DHRS1, PIP5KL1, LAIR1, GPC4, SLC15A4, GID8, RGCC, GAL3ST4, IP6K2, BHLHE41, RACGAP1, PRAP1, ATP8B2, OCEL1, GAREM1, PRSS12, DAPK2, DCAF6, CROT, VWCE, ZNF513, C12orf75, MYRFL, ZG16, ERLIN1, PPP1R1A, SMOC1, SLC25A24, CA11, MAOA, RUNDC3B, RPS6KL1, TMEM165, PSD4, CCL21, PC, SURF1, CXCL1, CXCL8, MPZL2, FBXO2, CCDC9B, LUM, SLC47A1, PALM2AKAP2, DUSP8, IGFN1, LPL, ACSL4, TCEAL9, MEAF6, PFKP, NRDE2, SUGCT, TNIK, SLC2A14, SWAP70, DCAF7, ABCB9, KHK, SEMA6A, TMEM255A, ADH1B, PDGFA, ZNF592, KLC2, PTGDS, VCL, VAMP5, PNN, KIAA0319L, YWHAH, ARSG, PMEPA1, MBNL2, FBLN5, MNMIP1, SERPINA1, MAGI1, C1R, NBR1, GLRX3, FSD1L, FBXW2, KCNJ5, ZNF358, CCDC24, SLC16A1, FGA, CASP4, PGCKA1, B4GAT1, DDX23, SERPINE1

Column: mmc2.xlsx-Table_S5-Table_S5_DEGs_between_NAS_5_and_2_out_of_Module_XII_41_secretome_genes
Caption: Multimedia component 2
Genes (39): TNFRSF12A, COMP, SPON2, LPL, LOXL1, FGF21, LOXL4, MOXD1, SFRP4, PCSK5, SMOC2, COL16A1, PDGFA, CCL20, LIF, SPP1, LAMA3, ACHE, CXCL10, EFEMP1, GLS, GPNMB, FBLN5, MYRFL, ADGRB2, NFASC, TREM2, PKDCC, THBS2, WDPCP, FAT1, NRG1, MMP9, SERPINE1, LTBP2, SRPX2, PLAC9, CD24, FSTL3
